Source: Rummagene, which extracts columns of genes from supplementary tables. Genes are given as human symbols even where the study used another organism, and not in the table's order.

Genes (17): ACTG2, AGT, AGTR1, AGTR2, AHI1, ALG5, ALG8, ALG9, ALMS1, ANKS6, ANOS1, ARL13B, ARL3, ARL6, ARMC9, B9D1, B9D2
Column: 41439_2025_333_MOESM1_ESM.docx-0-ACE

Genes (17): BBS1, BBS10, BBS12, BBS2, BBS4, BBS5, BBS7, BBS9, BICC1, C2CD3, CC2D2A, CCDC28B, CDKN1C, CENPF, CFAP418, CPLANE1, ZNG1A
Column: 41439_2025_333_MOESM1_ESM.docx-0-BBIP1

Genes (17): CEP104, CEP120, CEP164, CEP290, CEP83, CHD4, CHD7, CHRM3, CHRNA3, CLCN5, CRB2, CSPP1, DACT1, DCDC2, DDX59, DNAJB11, DSTYK
Column: 41439_2025_333_MOESM1_ESM.docx-0-CEP41

Genes (17): DYNC2LI1, DZIP1L, EP300, EVC, EVC2, EXOC4, EXOC8, EYA1, FAM149B1, FAN1, FGF20, FGFR1, FGFR2, FRAS1, FREM1, FREM2, GANAB
Column: 41439_2025_333_MOESM1_ESM.docx-0-DYNC2H1

Genes (17): GDF11, GDNF, GFRA1, GLIS2, GPC3, GREB1L, GRIP1, HNF1B, HOXA11, HOXA13, HPRT1, HPSE2, HYLS1, IFT27, IFT43, IFT52, INF2
Column: 41439_2025_333_MOESM1_ESM.docx-0-GATA3

Genes (16): IFT122, IFT140, IFT172, IFT74, IFT80, IFT81, INPP5E, INTU, INVS, IQCB1, ITGA8, JAG1, KATNIP, KIAA0586, KIAA0753, KIF14
Column: 41439_2025_333_MOESM1_ESM.docx-0-IFT57

Genes (17): LMX1B, LRIG2, LRP5, LZTFL1, MAFB, MAPKBP1, MKKS, MKS1, MUC1, MYH11, MYL9, MYLK, NEK1, NEK8, NOTCH2, NPHP1, NPHP3
Column: 41439_2025_333_MOESM1_ESM.docx-0-LMOD1

Genes (17): NRIP1, OCRL, OFD1, PAX2, PAX8, PBX1, PDE6D, PIBF1, PKD1, PKD2, PKHD1, REN, RET, ROBO1, ROBO2, RPGRIP1L, SALL1
Column: 41439_2025_333_MOESM1_ESM.docx-0-NPHP4

Genes (15): DYNLT2B, SCLT1, SDCCAG8, SEC61A1, SIX1, SOX17, SUFU, TBX1, TBX18, TCTN1, TCTN2, TCTN3, TMEM107, TMEM138, TMEM67
Column: 41439_2025_333_MOESM1_ESM.docx-0-SARS2

Genes (17): IFT54, TMEM218, TMEM231, TMEM237, TNXB, TOGARAM1, TRIM32, TSC1, TSC2, TTC21B, TTC8, TXNDC15, UMOD, UPK3A, VANGL2, WDPCP, WDR19
Column: 41439_2025_333_MOESM1_ESM.docx-0-TMEM216

Genes (6): DYNC2I1, WDR35, WNT4, WT1, XPNPEP3, ZNF423
Column: 41439_2025_333_MOESM1_ESM.docx-0-WDR34

Paper: PMC12660832
